Gene lists read by software from the paper's tables and supplementary files (Rummagene). Names were converted to human gene symbols, whatever the organism studied; row order is not kept.

Genes (29): APOB, BSN, COL11A1, COL22A1, CSMD3, DNAH3, ERBB4, FAM47B, FMN2, HYDIN, KCNU1, KEAP1, LRP1B, MTCL1, MUC16, NLRP3, PCDHB5, PKD1L1, POTEG, RBP3, RGPD4, RYR3, SCN1A, SMARCA4, TNN, TP53, TRPS1, USP9X, ZFHX4
Column: ol-20-04-11919.nxml--Gene_name
Caption: of 29 mutant genes were found to be significantly associated with risk scores (P<0.01; **Table II**)  A total of 29 mutant genes are significantly associated with risk scores in patients with non-small cell lung cancerTP53SMARCA4TRPS1COL22A1SCN1AHYDINFAM47BPOTEGNLRP3LRP1BKEAP1KCNU1FMN2MUC16BSNRGPD4PKD1L1RBP3TNNCSMD3APOBPCDHB5USP9XERBB4ZFHX4COL11A1DNAH3MTCL1RYR3

Paper: PMC7435128
